Source: Rummagene, which extracts columns of genes from supplementary tables. Genes are given as human symbols even where the study used another organism, and not in the table's order.

Genes (41): AKT1, AKT2, ARAF, BRAF, CREB1, LAMTOR3, MAP2K1, MAP2K2, MAP2K3, MAP2K4, MAP2K5, MAP2K6, MAP3K1, MAP3K10, MAP3K11, MAP3K13, MAP3K15, MAP3K21, MAP3K3, MAP3K4, MAP3K5, MAP3K6, MAP3K9, MAP4K4, MAP4K5, MAPK1, MAPK10, MAPK15, MAPK3, MAPK8, MAPK9, MAPKAPK5, MINK1, RPS6KA1, RPS6KA2, RPS6KA3, RPS6KA5, RPS6KA6, RPS6KC1, STAT1, TAB1
Column: fvets-10-1202001.nxml--Unnamed_1
Caption: 63 antibodies with six replicates per antibody; details of the antibodies are show in **Table 2**  Full Moon TGFβ MAP kinase signaling antibody arrayAKT1AKT2Akt3A-RAFASK1ASK2ASK3BRAFc-RAFCREBElk1ERK1ERK2ERK3ERK4ERK7GSK3 alphaGSK3 betaHGKHSP27JNK1JNK2JNK3KHS1KHS2LAMTOR3MAP2K4MEK1MEK2MEK3TAK1MEK5MEK6MEKK1MEKK3MEKK4MINKMK2MK3MLKMLK1MLK2MLK3MLK4MSK1mTORNF-kB p65p38Ap38Bp38Dp38Gp44/42MAPKp53p70S6Kp70S6K2PRAKRSK1RSK2RSK3RSK4RSKL1STAT1TAB1

Paper: PMC10613673
